Paper: PMC10064095 (part 4 of 4)
Source: Rummagene, which extracts columns of genes from supplementary tables. Genes are given as human symbols even where the study used another organism, and not in the table's order.

Column: Table3.XLSX-Sheet1-BioDiscovery_Provided_Regions_OMIM_OMIM_Genes
Caption: Click here for additional data file
Genes (1522): A3GALT2, AARS1, AASS, ABCA1, ABCA10, ABCA5, ABCA7, ABCA8, ABCB8, ABCB9, ABI3BP, ABLIM2, ACACA, ACACB, ACADSB, ACAN, ACE, ACKR1, ACOT2, ACR, ACSBG1, ACSS2, ACTBL2, ADAM10, ADAM12, ADAMTS1, ADAMTS13, ADAMTS15, ADAMTS18, ADAMTS6, ADAMTS7, ADAMTS9, ADARB2, ADCY2, ADCY5, ADGRD1, ADGRE2, ADGRG6, ADIPOQ, ADPRHL1, ADRB3, AFDN, AGRN, AGTPBP1, AHNAK, AHNAK2, AIG1, AK7, AKAP12, AKAP8L, AKAP9, AKNA, ALDH3B2, ALDH7A1, ALMS1, ALPG, ALPP, AMPD1, AMPD3, ANAPC1, ANGPT1, ANK3, ANKRD13B, ANKRD17, ANKRD18B, ANKRD53, ANKRD6, ANO10, ANO6, ANXA5, AP3B1, AP3S1, APBB1, APOA2, APOA4, APOB, APOBEC3A, APOC4, APOF, APOH, APP, APTX, AQP12A, AQP7, AQR, ARAP2, ARCN1, ARHGAP17, ARHGAP4, ARHGEF10, ARHGEF17, ARHGEF18, ARID1B, ARID5B, ARMC9, ARNT, ARSB, ARSD, ARSJ, ASB10, ASB17, ASPM, ASTN2, ATG2A, ATG2B, ATMIN, ATN1, ATP10A, ATP11A, ATP1A4, ATP2B2, ATP2C2, ATP5MC3, ATP6V0A4, ATP7A, ATP7B, ATP8B3, ATR, ATXN1, AUTS2, AVPR1A, B4GALNT2, B4GALT3, BAIAP2L2, BANP, BAP1, BAZ1B, BCAR3, BCL11A, BCL2L12, BCL7C, BCL9L, BCR, BICD2, BICRA, BIN1, BIVM, BLTP3B, BMP6, BMPR2, BNC2, BOC, BOD1L1, BPI, BPIFB2, BPIFB6, BPTF, BRD1, BRD8, BRF1, BRI3BP, BRSK1, BSN, BTN3A1, BUB1, BZW1, BZW2, C1QL3, C2CD3, C2CD5, C5, C6orf120, CABIN1, CACNA1D, CACNA2D1, CACNB2, CADM1, CALML3, CALML6, CAMSAP1, CAMSAP3, CAP1, CAPN9, CARMIL3, CASKIN2, CASP2, CASP5, CASP8AP2, CASQ1, CATIP, CATSPER2, CATSPERD, CBX4, CBX7, CCDC69, CCDC88C, CCIN, CCR10, CD163, CD163L1, CD226, CD276, CD2AP, CD5L, CD82, CDC14A, CDC42BPB, CDCP2, CDH13, CDH15, CDH22, CDHR5, CDK17, CDK5RAP1, CDKL5, CDS2, CELF2, CELF3, CELSR3, CEMIP2, CENPF, CENPM, CEP126, CEP131, CEP170, CEP192, CEP290, CEP57, CEP70, CERT1, CES1, CES5A, CFAP221, CFAP46, CFH, CFL2, CFTR, CGB2, CGNL1, CHAT, CHD4, CHD5, CHD6, CHD7, CHIA, CHPT1, CHRM4, CHRNA3, CHRNB1, CHRNE, CIB4, CIMAP1A, CIPC, CISH, CIT, CIZ1, CLEC11A, CLEC18B, CLIC6, CLK4, CLN6, CLNS1A, CLPX, CLSTN1, CMIP, CMPK1, CMPK2, CMYA5, CNDP1, CNNM2, CNOT1, CNOT3, CNOT6L, CNTN4, CNTNAP3, CNTNAP5, COG5, COG6, COL10A1, COL12A1, COL15A1, COL18A1, COL20A1, COL24A1, COL27A1, COL4A2, COL4A3, COL6A6, COL8A2, COMMD7, COPS9, COQ3, COQ8A, CPA4, CPAP, CPE, CPLANE1, CPTP, CPXM2, CRBN, CREBBP, CRHR1, CRIPTO, CRP, CRTAC1, CRTAP, CRTC3, CRYBG2, CSE1L, CSKMT, CSNK1D, CT47B1, CTC1, CTSB, CTU2, CUL2, CUL9, CUX2, CXCL2, CXXC4, CYB5B, CYFIP2, CYLC1, CYP26C1, CYP2A13, CYP2A6, CYP2A7, CYP2D6, CYP2J2, CYP4A11, CYP4A22, CYP4F2, CYTIP, DAG1, DAP3, DCAF6, DCHS2, DCLK1, DCP1B, DCT, DCXR, DDC, DDOST, DDX11, DDX20, DDX23, DDX41, DDX54, DDX60L, DEFB119, DENND3, DENND4B, DENND5A, DFFB, DGAT1, DGCR6, DHDH, DHX37, DHX58, DHX9, DIAPH3, DIDO1, DISP1, DLG5, DLX6, DMAP1, DMBT1, DMKN, DMP1, DMRTA2, DMXL2, DNA2, DNAH1, DNAH10, DNAH11, DNAH12, DNAH14, DNAH17, DNAH2, DNAH5, DNAH7, DNAH8, DNAI2, DNAI3, DNAI4, DNAI7, DNAJC13, DNMT1, DNMT3L, DOC2A, DOCK10, DOCK4, DOT1L, DPEP1, DPEP3, DPP4, DPY19L2, DROSHA, DSC1, DSCAM, DST, DTHD1, DUSP8, DYNC1LI1, DYNC2H1, DYSF, E4F1, ECD, EEF2K, EGF, EHBP1L1, EHD3, EIF2AK1, EIF2B2, EIF3A, EIF3B, ELAPOR2, ELL, EME1, EMID1, ENGASE, ENKUR, ENTREP3, EPB41L3, EPG5, EPHA6, EPHB2, EPRS1, EPS8, EPYC, ERBB4, ERC1, ERCC5, ERCC8, ERF, ERN1, ERV3-1, ESCO1, ESF1, ESPL1, ESRRA, ESX1, ETAA1, ETV1, ETV7, EVC, EYA4, EYS, F11, F13A1, FAAP20, FAM110A, FAM131B, FAM13A, FAM20C, FANCI, FASTKD1, FAT1, FBF1, FBN2, FBN3, FBP1, FBXL13, FBXL5, FBXL6, FBXO2, FBXW4, FBXW5, FCAR, FCER1A, FCGBP, FCRL4, FDFT1, FDX2, FGD5, FGFR1, FGFRL1, FGG, FHOD1, FILIP1, FKBP15, FLG, FLII, FMN1, FN1, FOLH1, FOLR3, FOSL1, FOXB2, FOXC1, FOXD3, FOXJ2, FOXK2, FOXP1, FRAS1, FREM1, FRG1, FRMPD3, FSCN2, FSIP2, FXN, G6PC2, GAA, GABRP, GAK, GALNT15, GALR3, GAREM1, GAS6, GATA2, GATA4, GATB, GBGT1, GBP6, GCA, GCC2, GCDH, GCNA, GEN1, GFI1, GFOD1, GGTLC2, GIMAP6, GJC2, GKAP1, GMFB, GMPS, GNAI3, GNAQ, GOLGA2, GOSR1, GPAT2, GPC3, GPCPD1, GPER1, GPR55, GPR85, GPSM1, GPT, GPX2, GPX6, GRAMD4, GRHL2, GRID2, GRID2IP, GRIN3A, GRM7, GSAP, GSDMD, GSK3A, GSN, GSR, GUSB, H1-6, H3-4, H4C11, HAUS7, HAUS8, HCN2, HDAC10, HDAC5, HDGFL3, HEATR5B, HECTD3, HEG1, HELZ2, HEPACAM, HERC2, HIP1R, HIVEP2, HK1, HLA-DQA1, HMCN1, HMGN5, HMGXB3, HMOX2, HNF1A, HNF4G, HNRNPA1, HNRNPF, HORMAD1, HOXD9, HPS3, HR, HRC, HRNR, HS3ST4, HS6ST1, HSD17B13, HSD17B3, HSPBAP1, HSPD1, HSPH1, HTRA3, IARS1, IBA57, IBTK, ICMT, IDE, IDH2, IFNA10, IFNG, IFT140, IGF2R, IGFBP7, IGFLR1, IGFN1, IGH, IGHMBP2, IGSF10, IGSF8, IGSF9, IKZF2, IL12RB1, IL17RA, IL1B, IL20RA, IL22RA1, IL32, IL4I1, IMMT, IMPG1, INCA1, INO80D, INPP5J, INSR, INTS5, INTS7, IPO5, IRAK2, IRAK3, IRF2, IRF2BP2, IRF6, ITGA10, ITGA2, ITGA7, ITGAD, ITGB4, ITGB6, ITIH3, ITPKC, IZUMO2, IZUMO3, KALRN, KARS1, KATNAL1, KATNAL2, KBTBD11, KCNH1, KCNH3, KCNK10, KCNMA1, KCNN2, KCNN3, KCTD20, KCTD21, KCTD8, KDM6B, KIAA0319, KIAA0319L, KIAA0586, KIAA0930, KIAA1217, KIAA1549, KIAA1958, KIF13A, KIF1A, KIF1B, KIF1C, KIF24, KIF26A, KIF2C, KIF4B, KLF15, KLHL13, KLHL21, KLHL3, KLRB1, KMT2C, KMT2D, KNG1, KPNA4, KREMEN1, KREMEN2, KRR1, KRT10, KRT2, KRT31, KRT33A, KRT6A, KRT74, KRT79, KRT84, L1CAM, LAMA5, LAMC1, LARGE2, LARP7, LARS1, LARS2, LATS2, LBR, LCLAT1, LEFTY2, LEMD3, LFNG, LGALS1, LGALS8, LGI4, LGR4, LGSN, LIAS, LILRB3, LILRB4, LIMA1, LIPM, LIPN, LMBRD2, LMCD1, LMNB2, LMTK2, LMTK3, LNX1, LPAR5, LRP1B, LRP2, LRP6, LRRC1, LRRC34, LRRC37A3, LRRTM4, LTBP1, LTBP2, LTBP3, LUC7L2, LURAP1L, LYZL2, MACC1, MADCAM1, MAFA, MAGI1, MAGI2, MAMDC4, MAN2A2, MAN2C1, MANEA, MAP1LC3A, MAP2K3, MAP3K10, MAP3K15, MAP3K4, MAP3K5, MAP4K5, MAPK12, MAPK8IP1, MAPK8IP3, MAPKBP1, MARCHF7, MAST4, MATK, MBIP, MBNL1, MCAM, MCC, MCCC1, MCHR2, MCM6, MCM7, MCMBP, MCMDC2, MCOLN1, MCOLN3, MDK, ME1, ME2, MED23, MED26, MEF2A, MEF2D, MEGF10, MEIOC, MEMO1, MEOX2, MEPE, MESP2, MET, METTL1, METTL2B, MEX3C, MEX3D, MFAP3, MFGE8, MGAT4D, MIA2, MICAL2, MID1, MIEF2, MIIP, MISO1, MKKS, MMEL1, MMP20, MMP21, MMP28, MMP8, MMUT, MN1, MNX1, MOAP1, MORC3, MPC2, MPDZ, MPP2, MPP4, MPRIP, MPV17L, MR1, MRPS27, MRPS7, MS4A6E, MSH2, MSH6, MSRB3, MST1, MTCL1, MTMR6, MTOR, MTREX, MUC12, MUC16, MUC17, MUC19, MUC20, MUC3A, MUC4, MUC5AC, MUC5B, MUC6, MUC7, MXI1, MYBBP1A, MYBL2, MYCBP2, MYCBPAP, MYCN, MYH1, MYH15, MYH2, MYH6, MYH7B, MYH9, MYO10, MYO16, MYO18B, MYO1G, MYO3B, MYO7A, MYOF, MYOM2, MYOM3, MZF1, N4BP2L2, NACA, NADK, NAP1L2, NAPSA, NAV2, NAV3, NBEAL2, NBPF1, NBPF10, NBPF15, NBPF9, NCAM1, NCAPG2, NCLN, NCOA2, NCOA3, NCOR2, NDRG2, NDST1, NDST2, NEB, NEK11, NEK7, NEK8, NEK9, NETO1, NFE2L1, NFX1, NHLRC2, NIBAN1, NID1, NISCH, NKX2-4, NKX2-8, NLRP3, NLRP4, NLRP5, NLRX1, NMS, NMT2, NOC2L, NOC3L, NOP56, NOP9, NOTCH1, NPC1, NPHP4, NPRL3, NPY4R, NR1D2, NRDE2, NRG1, NRTN, NRXN1, NSD1, NSRP1, NTMT1, NTSR1, NUP153, NUP98, NUSAP1, NXF2, OAS1, OAS3, OAZ1, OBP2B, OBSCN, OBSL1, OC90, OCA2, ODAD2, OFD1, OGA, OGDHL, OGFR, OIP5, OLFML2A, ONECUT3, ORM1, ORM2, OSBPL10, OSBPL2, OSBPL8, OTOP1, OTUD4, OTX1, OVGP1, OVOL3, P2RY11, P2RY6, P3H2, P4HA3, P4HTM, PABPC1, PABPC3, PAGR1, PAK5, PALLD, PALM2AKAP2, PAQR7, PARP1, PARP10, PARP14, PARP3, PARP4, PAX4, PBRM1, PBXIP1, PCDH11Y, PCDH12, PCDH15, PCDH8, PCDHB10, PCDHB11, PCDHB13, PCDHB2, PCDHB3, PCM1, PCNX2, PCNX3, PCOLCE, PCSK5, PDCD7, PDE3A, PDE4A, PDE4DIP, PDGFA, PDGFB, PDLIM2, PDLIM5, PDPR, PDS5A, PDXP, PDZD2, PDZRN3, PEAK1, PEG3, PER2, PERM1, PEX14, PEX5, PEX5L, PFDN5, PFKFB3, PFKP, PGD, PGGHG, PGM2L1, PHF21A, PHLDA1, PI4KA, PIAS1, PIBF1, PICK1, PIEZO1, PIEZO2, PIGG, PIGU, PIK3R4, PIK3R6, PIWIL2, PJA2, PKD1L3, PKDREJ, PKHD1L1, PKN1, PKP3, PLA2G2A, PLA2R1, PLBD1, PLCE1, PLCH1, PLCH2, PLEC, PLEKHA2, PLEKHA4, PLG, PLIN4, PLPP1, PLPPR3, PLSCR3, PMS2, PNPLA6, PNRC1, PODXL, POLD3, POLE, POLN, POLQ, POLR3E, POP1, POP5, POTEG, POU4F2, POU6F2, PPFIA4, PPOX, PPP1R13B, PPP1R36, PPP1R3D, PPP1R3E, PPP2R2B, PPP2R3A, PRAG1, PRB1, PRDM10, PRDM13, PRDM16, PRDM9, PREX1, PRG4, PRKAG3, PRKCG, PRKCZ, PRODH2, PRPF38A, PRPF6, PRPF8, PRPH, PRR4, PRSS3, PRTN3, PRUNE2, PSG4, PSG9, PSMD2, PSMD5, PSPN, PSTPIP1, PTBP1, PTCH1, PTGR1, PTH2R, PTP4A2, PTPN22, PTPN23, PTPRA, PTPRF, PTPRG, PTPRK, PTPRO, PTX4, PURG, PUS7, PXDNL, PYHIN1, PZP, QARS1, QPCT, QRICH2, RAB40A, RABL2A, RAD17, RAD21, RAD21L1, RAD9A, RADIL, RALY, RANBP10, RANBP9, RAPGEF5, RASSF4, RAVER1, RB1CC1, RBBP6, RBM20, RBM25, RBM5, RBMX, RC3H2, RDX, RECQL5, REG3A, RELN, RERE, REST, RETREG1, REV3L, REXO1, RFX2, RGMB, RGPD4, RGS11, RHCE, RHPN1, RHPN2, RIC1, RIF1, RIGI, RIMBP3, RIN3, RIPK2, RIT2, RLIM, RMDN2, RNF170, RNGTT, RNPC3, ROR2, RP1L1, RP2, RPA3, RPH3AL, RPL29, RPP38, RPP40, RPRD1A, RPS27L, RPS6KA1, RPS6KA5, RREB1, RSPH14, RSPH6A, RTN4, RTP4, RUFY1, RUNDC1, RUNX2, RXFP4, RYR3, S100A16, SAA2, SACK1D, SALL1, SCAF1, SCAMP2, SCARB2, SCGB2B2, SCIN, SCMH1, SCUBE1, SCYL3, SDC3, SDHA, SEC16A, SEC16B, SEC24D, SEC31A, SEC63, SEL1L3, SEMA3F, SEMG2, SEPTIN12, SEPTIN14, SEPTIN7, SESN2, SETX, SGCD, SGK1, SGK2, SH2B3, SH3GLB2, SH3RF1, SHC4, SHCBP1, SHCBP1L, SHF, SHISA8, SHLD2, SHOX2, SHROOM3, SIGLEC1, SIGLEC10, SIGMAR1, SIX6, SKA1, SKA3, SKAP2, SKIC3, SLAMF6, SLAMF7, SLC10A5, SLC12A3, SLC15A1, SLC18A1, SLC22A15, SLC22A9, SLC25A36, SLC25A40, SLC26A6, SLC2A14, SLC34A2, SLC35F6, SLC35G5, SLC38A10, SLC39A11, SLC39A12, SLC39A4, SLC43A2, SLC46A1, SLC4A2, SLC4A9, SLC67A1, SLC6A3, SLC6A4, SLC6A5, SLC9A4, SLC9B1, SLC9C1, SLCO1A2, SMARCA2, SMC4, SMPD1, SMPDL3A, SMYD3, SMYD5, SNRNP200, SNX16, SOD2, SOHLH2, SORCS3, SORD, SOS2, SP100, SPAG11B, SPAG17, SPAG8, SPAST, SPATA16, SPATA3, SPATA31A7, SPATS2L, SPC25, SPDYE1, SPEF2, SPEM1, SPEN, SPIC, SPIRE2, SPNS2, SPO11, SPTB, SPTBN1, SQSTM1, SRD5A1, SRD5A3, SREBF2, SRGAP2, SRRD, SRRM2, SSC5D, SSH1, ST18, STARD9, STAT4, STEAP3, STK33, STRADA, SUCNR1, SUN2, SUPT3H, SUSD2, SUSD4, SVEP1, SVOP, SYN3, SYNE1, SYNE2, SYNM, TACC2, TACR2, TACR3, TAF1L, TAGAP, TAOK3, TARBP1, TAS2R10, TAS2R7, TAS2R8, TAS2R9, TBC1D2, TBCC, TBL1X, TBP, TBX1, TBX15, TBX19, TBXA2R, TCAF2, TCF20, TCHH, TCTN2, TDG, TECPR1, TENM1, TENM2, TENT5A, TEP1, TERF1, TEX11, TEX15, TGFBR3, TGM2, TGM6, THADA, THAP12, THBS2, THOP1, THRAP3, THSD7A, THUMPD2, TIE1, TIGD2, TIMD4, TIMP2, TLE2, TM2D3, TMC3, TMC6, TMCO1, TMEM132E, TMEM237, TMPRSS13, TMPRSS4, TMPRSS9, TMTC3, TNFRSF13C, TNFRSF18, TNFRSF1B, TNIP2, TNIP3, TNK1, TNK2, TNNC1, TNNI3K, TNPO1, TNRC6C, TP53BP1, TPK1, TPP1, TPRA1, TRAF1, TRAF4, TRAK2, TRANK1, TRDN, TRIM11, TRIM28, TRIM35, TRIM37, TRIM49, TRIM54, TRIM56, TRIOBP, TRMT5, TROAP, TRPC1, TRPC4, TRPV1, TRPV3, TRRAP, TSC1, TSGA10, TSPEAR, TSPY1, TTC21A, TTC28, TTC4, TTC9, TTLL12, TTN, TUBA8, TUBB2A, TUBB2B, TUBD1, TUBGCP6, TUT7, TXNDC17, TXNDC2, TXNDC9, U2SURP, UBA3, UBE3B, UBE4B, UBR5, UBR7, UBXN11, UEVLD, UGT2B17, UMPS, UPF3A, UPK1A, UQCRFS1, URI1, USE1, USF3, USH1C, USH2A, USHBP1, USP20, USP24, USP6, USP9Y, UTY, UVSSA, VCX, VCX2, VCX3A, VEGFC, VNN1, VPS11, VPS13D, VPS35, VPS53, VPS54, VSIG2, VSX1, VWA1, VWA2, WDFY3, WDR33, WDR36, WDR59, WFS1, WIPF3, WNK1, WNK2, WNT11, WSCD1, XAB2, XPO4, XPO6, XRCC4, YEATS2, YRDC, ZBTB11, ZBTB14, ZBTB2, ZBTB21, ZBTB34, ZEB2, ZFHX3, ZFP36L2, ZFP64, ZFYVE1, ZMYND15, ZNF135, ZNF141, ZNF148, ZNF154, ZNF18, ZNF195, ZNF202, ZNF208, ZNF257, ZNF335, ZNF341, ZNF35, ZNF384, ZNF425, ZNF467, ZNF468, ZNF469, ZNF512B, ZNF592, ZNF598, ZNF658, ZNF71, ZNF717, ZNF827, ZNF91, ZNFX1, ZNRF2, ZNRF3, ZP1, ZPBP2, ZRANB3, ZXDC, ZZZ3
